Paper: PMC8902396
Gene lists read by software from the paper's tables and supplementary files (Rummagene). Names were converted to human gene symbols, whatever the organism studied; row order is not kept.

Column: mmc1.docx-1-Code
Caption: Multimedia component 1
Genes (6): BAG6, C6orf47, CLIC1, GPANK1, MSH5, PRB3
